Paper: PMC13782510
Gene lists read by software from the paper's tables and supplementary files (Rummagene). Names were converted to human gene symbols, whatever the organism studied; row order is not kept.

Column: 41467_2026_78487_MOESM4_ESM.xlsx-Supplementary_Table_9-STOM
Genes (2459): EPHB3, MC5R, TRPM4, OR7G2, ICOSLG, CDH10, ATP8B1, ATP2B1, ADGRV1, ZP4, CRLF2, NTSR1, ADCY6, CFTR, JPH1, ADAM12, OR51E1, OR52D1, GPR83, GPR139, DUOXA1, MAL, ESAM, ADCY3, PCDHGA12, PTGDR, CD2, NPC1, MAGT1, OR2M3, KIRREL2, ATP8A1, DPP4, OR52A5, OR6N2, OR52K1, OR9G4, ADRA1D, SIT1, HS3ST3B1, TAP1, OPRK1, PLXNC1, SLC24A1, HTR1F, FKRP, GPR153, OR12D3, TSPAN4, OR8D1, GPR174, SLC51B, ZP1, CD101, SLC7A1, CD44, CLDN5, OXER1, ZFYVE27, IL10RA, FZD10, FAT1, DSC1, SELPLG, CDH20, SLC44A2, PVR, HRH1, PROKR2, SLC7A3, KCNV1, PODXL2, LRRTM4, LDLR, OR5B17, TEK, TMC1, GPR148, OPRD1, GPR82, GPR84, ADCY1, GP6, GNRHR, IL5RA, PTPRF, TRPV4, OR4N5, TMEM8B, PLSCR3, TNFRSF14, PCDHGC4, CX3CR1, ASIC2, SLC38A2, CLSTN3, S1PR2, GPR157, IGSF6, IFNAR2, TAAR1, NCSTN, TNFSF11, SLC20A1, LRRTM1, EGF, NRP1, STX1A, TAS2R46, IRAG2, IGSF5, USH2A, ADAM9, SLC2A3, LY6G6F, RYK, RHCG, OR5H15, SEMA4A, TREML2, SCN1A, OR9A2, CDH12, RELT, KCNK3, CD84, OR4L1, EPHA7, CD47, SLC5A8, MRGPRD, ICAM2, OR8I2, TREM1, CDH15, OR4C3, EDA2R, BDKRB1, GRIK5, GJB3, OR10Z1, KCNJ6, VSTM4, HAS3, OR5I1, SLC30A8, LILRB4, VAPA, GJB4, OR4A5, TAAR2, OR2T12, OR51B6, SLC47A2, CLCNKA, GPR171, CD86, CRB2, CRHR2, ADORA3, CD36, CATSPER3, ACKR3, PCDHGC5, OR4C6, PDGFRB, OR6F1, OR5K1, LNPEP, SGMS2, GJC2, OR51M1, SCN4B, HTR3C, SLC41A2, FUT1, OR6B1, ANO4, ITGA11, GABRG1, OR6S1, KIR3DL2, SLC32A1, SLC18A3, ZNRF3, OR11L1, ADRB3, AQP9, CACNA2D1, CATSPER1, MRGPRG, GJB7, PLPP3, XPR1, GRIA2, SLC8A2, ENTPD3, TTYH3, JAG2, OR52E4, RYR1, QRFPR, CXCR2, OR2B8, SCNN1D, SLC16A4, ADGRF4, OR5B21, VIPR2, ADIPOR1, IGDCC4, ROBO2, LYVE1, TAS1R3, SLC6A2, PCDHB16, TMEM25, CHRNA3, SGCD, SIRPG, IL17RA, RTP2, GRIN2A, CLDN18, CDH5, SLC31A1, OR5D14, OR52W1, NKAIN1, CD82, GOLM1, NETO1, EPHA3, PCDHGB1, KL, OR2AK2, LRRTM2, PCDHGA1, LDLRAD3, OR2A14, OR8A1, STX8, ADGRG1, PTGER2, VN1R2, NOTCH3, LRFN1, ABCC8, OR51I2, BRS3, OR8G5, CEACAM4, OR5T2, GPR151, MPZL1, GRIN2B, SLC27A1, SLC13A3, SLC19A2, IFITM1, KCNK2, OR10C1, VIPR1, OR4C13, CADM2, TSPAN7, CRB1, GPRC6A, ENTPD6, ST14, LIFR, ATP1B1, PILRA, MAL2, KCNJ2, KCNK5, SLC4A11, SEMA5A, SCN8A, GYPC, OR4Q3, ALK, BEST3, S1PR1, CD163L1, PRLHR, GPR45, SLC29A4, OR13C3, CACNA1E, GPR162, KCNMB3, ERBB2, KIR2DS3, CD274, OR4F17, CSF1R, XG, CSF2RB, TLR7, KCNE5, IL12RB2, SLC39A2, SLC39A14, TMPRSS9, FCRL3, CLDN9, KCNK9, P2RY13, PCDHA12, TNFSF12, OR2T29, HRH2, GPR34, TRPV5, OR13J1, CRTAM, SLC36A2, SLC7A9, SLC19A1, GPR158, OR4M1, CHRNA10, PKHD1, ADAM8, NPTN, SLC6A20, SLC35A1, OR5L2, SLC6A13, OR1S1, ERBB3, TRPV2, CAV1, CLDN8, SLC4A10, SIGLEC9, OR4D5, NPR2, SEMA4F, CD40, TMPRSS7, HCST, SSTR3, NOTCH2, ADCY9, EPHA10, ADCY4, FLRT2, GABRA5, OR6C6, TNFSF14, CD300LB, GPR12, HLA-DOA, TACR2, CD164, TAAR8, FZD1, OR8U3, DSG1, OR2L3, OR2T10, OR7E24, SLC47A1, OR1J4, KCNC1, MS4A2, NLGN3, SIGLEC6, SLC2A5, OR10G6, TMEM219, EDA, GPR31, ITGA5, HLA-DQB2, OR4K14, SELE, GJA4, ADORA1, OR2G2, FZD7, OR1D5, SLC5A10, AQP6, PTPRT, GPR55, OR11H4, LMBR1L, CHRM2, SLC44A4, CATSPERG, FCGR2A, PCDHGB2, SLC6A5, SLC46A2, OR2I1, FCGR2B, CDH11, SIGLEC15, GPR20, KCNU1, CHRNA6, DRD1, VAMP2, KIT, GLRA2, CD1B, PCDHGA8, ASIC5, CACNA2D2, GPR173, APLP1, MUC1, SPN, SLC6A7, CDH17, ATP2B4, ZP3, NECTIN3, IL9R, OR1N1, CEACAM1, TRPV1, OR52H1, BCAP31, EVC, NLGN4Y, UMODL1, LTB4R2, JPH4, GABRG3, OR5M8, ACVR1B, KCNMA1, CLEC1A, CALCRL, OR2T35, CHRM5, ABCB4, OR2Y1, SLC5A2, CD300C, OR6C65, ADGRL1, NTSR2, FCGR1A, PRRT1, ADAM29, KCNJ5, CMKLR2, GPR132, OR2W1, GJA9, OR8U9, MICB, HLA-DRA, OR7G1, OR10H4, HCRTR1, OR6C74, CLDN20, AVPR2, P2RY1, FNDC4, SLC38A1, ANO2, PCDHB9, ANO10, IFNGR1, ADGRB1, LILRB2, MTDH, SLC9A4, TSPAN31, CNR1, SLC4A2, LRP1, MET, SEMA6D, ADGRG4, KCNA5, SYT15, DCHS1, CLCN3, OR2A2, PCDHAC1, SCN4A, OR5T3, SLC22A8, BTN3A1, OR2AP1, ADRA2C, PCDHGB4, PRRG2, CD1C, IL3RA, OR51A2, TNFSF15, OR2A4, PCDHA13, SLC30A10, TMPRSS11D, MCHR1, RHOT1, NFASC, EQTN, CD58, FXYD6, ADRB2, OR10R2, ABCA4, GRIN2C, CDON, NCR2, CHRNB3, SLC28A1, ACVR1C, GCGR, BMPR1B, CLDN6, OR10H3, MPZL2, OR8J1, PTH2R, MARVELD1, DAGLA, KCNK18, CACNG4, VLDLR, ELAPOR1, SLC16A2, HTR3B, STIM1, KCNH7, SLC6A9, OR5C1, MME, KCNMB2, THSD7A, PCDHA7, PCDH11X, FLRT3, BTN3A3, SLC24A2, KIRREL3, ATP1B2, ABCG1, HLA-G, HLA-DQA1, LPAR6, ANTXR1, IGFLR1, APCDD1, KCNH8, GPR26, OPRL1, KCNS1, HLA-DRB5, SLCO6A1, LGR4, OR2AE1, AVPR1A, OR1L4, LILRB3, OR1B1, KCNH3, OR9G9, PLXNA1, OR1A2, SYT8, KIR2DL5A, IL10RB, CLDN16, CRB3, OR4D1, HTR1E, SLC1A4, TSPAN12, SLC38A5, OR8G1, NPFFR1, SLC39A4, TRABD2B, OR4C16, L1CAM, OR4C15, OR11A1, KCNJ12, TNFRSF17, SSPN, FPR3, ATP10D, ATP4B, CDH24, GYPE, SIGLEC16, GJB1, HCN4, TMEM123, APP, ABCG5, ADGRG6, ADAM28, SLC10A2, DSCAM, HTR6, GPM6A, ATP6V0A2, SLC16A9, OR10G9, OR2T8, GPR146, OR6A2, ANPEP, ORAI1, SLC2A1, NPBWR1, ITGB3, CXCL16, PILRB, OR1E2, ATP10A, CD34, LPAR3, FCRL1, OR5M1, CLCN1, ERVFRD-1, SLC5A9, LRP12, ADGRD2, SCN3A, AGPAT3, OR10A7, PCDHGA2, NPSR1, KCNC2, ADCYAP1R1, TIE1, TRHR, KLRD1, TRPM7, ADGRL2, RAET1G, OR3A2, LRRN3, MEGF10, NECTIN2, NLGN4X, MERTK, TNFSF13B, PTK7, P2RY11, CLEC7A, PCDHB12, M6PR, GJB6, GHRHR, ADRA2A, STBD1, OR8D2, EPHA4, CCR2, GJB5, IL2RA, SERINC1, SLC30A5, CCKAR, F11R, PRR7, CD74, SCNN1B, SLC22A13, KCNMB4, TNFRSF13C, CD81, OR4K3, OSMR, COL23A1, PLXNA4, BST2, SLC24A3, KCNA1, TFRC, TLR6, GIPR, CHRNB2, AVPR1B, PCDH11Y, OR4F5, COL25A1, OR8K5, SLC23A1, OR2M7, EGFR, GPR22, LAG3, OR10A4, OR52E6, RGR, PLXNB1, OR3A3, OTOF, OR5L1, OXGR1, NCR3, JAML, ALCAM, OR2A25, OR2L2, OR5AU1, ENPP1, UTS2R, OR4C12, SLC2A2, NCR1, CD79A, SLC6A11, IL1RAPL1, BSG, ANO9, ICAM5, KCNG2, SLCO1B1, TLR4, LILRB1, LAT2, OR7D4, GDPD2, KCND1, CD320, EPHA5, KCNJ15, PRRT2, MST1R, GPR119, CACNA1A, CD79B, ANO6, HLA-DRB1, OR4N4, KCND3, C5AR1, SERINC3, GAL3ST1, OR2A7, IL11RA, OR5AK2, OR2V2, ADAM7, DRD5, ADCY2, OR4K13, OR2K2, CHRNA7, TYROBP, PROM1, CXCR5, SLCO3A1, ILDR1, ESYT2, EFNB2, S1PR5, DRD4, PAQR8, CLDN19, SLC16A1, OR5F1, STX4, NOTCH4, OPN1MW, OR4D11, OR8K1, CD300LG, CSPG4, SPPL2A, ADAM10, OR4C11, FADS2, SLC5A5, HLA-DPA1, F2R, ITGAX, PTCH1, CDHR5, PCDHA2, OR2AG2, EBAG9, ABCB1, AQP7, PDPN, SSTR5, CLSTN2, IL4R, ADCY5, OR2F2, SYT2, TP53I13, KCNE1, GJB2, KIR2DL2, ACE2, SCARB1, OR56A4, CCKBR, ITGB4, FZD2, OR5M9, CD70, KCNH2, NMUR2, KIR2DL5B, ADORA2B, CNNM4, ITGA1, SLC12A5, ABCC11, SYT13, FGFRL1, CRHR1, SLC6A14, OR11H7, FCAR, STS, GUCY2D, PCDH15, SCNN1A, TGFA, CALHM1, SLC71A1, GPR179, KCNJ14, MLNR, SEMA4G, SLCO5A1, OR7C2, CELSR1, PTH1R, OR1I1, GP9, SLC16A7, OR51F1, OR1L6, SSTR2, CD3E, OR2M2, OR10G8, GABRA3, GPR88, CSMD2, KLRC2, P2RY6, CLCN5, PCDHA9, CLEC4A, SLC24A4, TLR10, DYNAP, LIME1, STX1B, P2RX6, P2RX3, OR5M10, GABRA2, TGFBR2, SDC3, DCBLD2, PCDHA6, ADAM23, SLC2A8, CD180, GPR85, PROKR1, ITPR3, OR5J2, OR51A4, SIGLEC14, GPR37L1, OR2L5, ATP2A2, PCDHB1, APH1A, LAIR1, OR52E1, DDR2, OR11H6, TAAR9, ADGRD1, LHFPL5, PCDH17, KCNE2, CHRNA9, TMEM59, ALG10B, KCND2, OR14K1, MFAP3, PCDHA3, CD22, TRDN, HM13, ROBO1, NFAM1, OR5T1, EPHB2, OR6K2, OR9Q1, KCNG4, NTRK1, DRD2, CORIN, CD93, SYT1, CD19, OR7A5, OR52N4, GLRB, ADGRF1, CHRND, LRRTM3, HPN, GPR25, SLC16A11, PKDREJ, OR10P1, KLRC1, VCAM1, ATRAID, SLCO2A1, AQP3, OR1D2, CD300E, ASGR1, PTPRU, PTPRH, HEG1, ITGB6, PCDHGA7, OR56A5, SLCO1B3, OR2T1, CNR2, LGR6, OPN3, SLC16A3, SLC4A9, ATP1A4, OR10J4, GPR63, CD226, CDH16, PCDHA8, GPR143, GJE1, NOX4, OR2T27, PTPRN2, PROM2, NPY2R, OR6J1, TTYH2, NPHS2, OR7A17, CSF2RA, IL17RB, SLC5A3, FCER2, HAS1, ESYT3, BCAM, APLP2, HCN2, IFITM2, ITGB5, TNFRSF8, KIR2DS5, OR10A6, LGR5, PCDHGB6, IFNLR1, TRPM8, OR51L1, MEP1B, CD38, P2RX1, IGDCC3, RAET1E, SLC4A4, JPH3, TMEM150A, SLC2A12, PCDHB13, OR5AC2, CACNA1F, PLXND1, OPN1LW, MADCAM1, GPR39, AGTR2, ITM2B, FAM168B, NOX3, ZAN, CDH3, ABCG8, KIAA0319, HLA-B, BSND, ICOS, SLAMF1, SCN2A, SLC12A3, CHRNB4, CD200R1, ADAM17, SCN1B, PMEL, F2RL2, CADM1, TBXA2R, TNFRSF25, PNPLA2, PTGDR2, HTR2B, GABRD, PCDHB10, OR52J3, NOX1, ADRA1B, GRIK2, CACNA1I, PTPRM, OR2T3, HTR1B, NRG3, GABRA4, PRIMA1, GJD2, FZD9, CX3CL1, CATSPER4, SLCO4C1, IGSF11, PLXNB2, PCDHGA4, OR7A10, TREML1, PLB1, P2RX4, OR2J2, GABRP, CACNA1G, PCDHB8, OR56B1, MC2R, CHRNE, OR4S2, RXFP1, PCDHB6, MFAP3L, NRG1, SDC1, GGT5, SELP, LTK, OR2B6, GRM8, PANX2, PCDH1, MCHR2, GPR50, MSR1, MUSK, ITGA2B, OR51G2, ADGRA1, ATP11A, ISLR2, GPR37, ASIC3, TFR2, ZDHHC5, CLDN10, SLC22A1, OR2G6, OR2L13, NCMAP, GLP1R, HLA-DQB1, TMBIM6, YIPF3, SLC12A2, TMIGD2, GJC3, SLC52A3, NPY1R, ZACN, IL17RD, PCDHB5, IL1R2, OR1C1, CDHR2, CD3G, ANO8, CD68, CALY, GPR183, OR1J2, KDR, GALR1, KCNB2, CLDN11, MRGPRX3, CHRNA1, JPH2, OR52E2, SORL1, KCNT1, AXL, SYNE2, OR13A1, MARCO, CLEC2A, LSR, MRGPRF, OR2B3, TMEM102, TNFRSF11A, GPRC5C, SLC2A9, AQP4, LAMP1, GHR, KITLG, OR2T2, SLC2A13, OR6V1, RHAG, OR2F1, EPGN, OR2S2, FCGR3A, OR8J3, SLC8A3, PMP22, S1PR3, GP5, OR10S1, CDH4, AGTRAP, FFAR4, GRIA4, AQP1, FZD3, SLC2A4, MEGF11, OR4A15, ABCG2, SLC22A14, ADAM11, STX2, SLC9A2, CDH6, PTGIR, IGSF9, OR2G3, HS6ST1, OR8B8, OPRM1, FZD6, SLC12A1, OR4S1, OR6Y1, ITGB7, KCNJ1, STAB1, NPR1, SLC6A4, TLR3, GPR101, INSRR, SECTM1, CTLA4, SCTR, OR52B2, VN1R5, DLK1, OR10K2, GUCY2F, DSG2, CNGA1, SDC4, GALR3, CRIM1, TLR2, GPRC5A, GPR87, SLC17A7, OR13D1, OR8H1, SLC22A5, GPER1, SLC22A6, OR52L1, GPR78, GRIN3A, RAMP2, OR2AJ1, SCN5A, B3GNT3, OR4F6, OR4X2, CCR5, KCNA2, DSG4, SUCNR1, VAMP5, OR14I1, CLDN14, OPALIN, GABBR2, TNFRSF18, SDC2, SLC4A7, MYOF, OR8U1, GLP2R, BACE1, CACNA1S, PCDHA5, CLDN25, CD276, CNTNAP2, MTNR1A, CCR7, RYR2, SLC26A2, SSTR1, SLC16A14, CD207, DUOX2, PCDHB11, KIR2DS2, GRM2, HLA-E, UPK3A, NECTIN4, GPR15, TMEM97, ATP4A, LRRC32, GRID2, SLC2A6, SLC26A5, FLT3LG, IL6ST, CSMD3, KLRG1, ENG, TAPBPL, GRM4, RXYLT1, OR2A12, SLC5A12, FLVCR1, PCDHB3, OR4F15, FFAR2, ERMAP, HCAR2, SEZ6L2, ADGRE2, AOC3, OR52K2, F3, KCNB1, SI, JAG1, OR51V1, ATP1A2, OR6C75, TPBG, OR14A2, NOTCH1, OXTR, ECEL1, HLA-DRB3, OR6C4, ITGA7, ITGAV, TGOLN2, CNST, HBEGF, P2RY4, ADCY8, OR52A1, OR1G1, CLDN1, SLC33A1, FPR2, GJA3, PDCD1, LINGO1, CLEC5A, LRFN2, OR7C1, OR6P1, ADRA1A, SMIM9, SLC11A2, ABCG4, OR13H1, KCNK7, MC4R, GPR176, GPR141, CLEC1B, SLC5A1, PCDHB15, OR56B2, CACNA1H, ANTXR2, PODXL, GRIN2D, LRRC26, STING1, CYSLTR1, PLXNA3, OR5AP2, IGSF8, ADGRA3, CDH7, GABRR2, ST6GALNAC6, OR2M5, SLC11A1, LAMP2, LIM2, SPPL2B, KCNJ3, KCNA4, OR6K3, OR2T34, ADGRL3, OR51D1, SLC12A9, MGAM, VAMP3, KCNJ10, CLCNKB, CHRM1, ENTPD8, KISS1R, PHEX, FREM2, GRIK4, DLL4, IL36R, GPA33, ANO5, NPR3, CDH8, TSHR, SLC7A6, GPR61, NECTIN1, SLC15A1, KCNA3, SLC9A1, OR4X1, PCDH8, ADORA2A, PTPRG, OR8K3, EFNB3, NPC1L1, NIPA2, ATRN, EDNRA, ENPEP, PLGRKT, KCNG3, SGCZ, ERVW-1, XCR1, JAM3, KIR3DL3, AMHR2, KCNH4, FCER1A, HFE, TMED1, LPAR2, DCC, IFNGR2, OR4N2, GJA10, OR10A3, GPR18, OPN4, CDHR4, BEST2, SLC8A1, OR52E8, SMO, IL27RA, SYT11, EVI2B, SLC1A5, PTGER1, OR6C1, OR2D2, NLGN1, KLB, DSG3, ADGRE3, RTP1, ZP2, PCDHA1, KCNT2, ATP8B2, SSTR4, CD83, KIR3DL1, TIGIT, PCDHGA9, ITGA4, CDHR3, CD7, FGFR2, LDLRAD4, CNGA3, FAS, GPBAR1, FOLH1, SLC44A5, GRPR, SLAMF6, PSEN2, CLDN24, KIR2DL1, SLC39A8, ANO3, OR51E2, LAX1, NRG4, VN1R1, OR2B2, OR5B12, CD247, KCNJ9, GRIK1, OR14A16, OR51I1, OR1L8, SYNDIG1, SLC1A6, BMPR1A, CLEC10A, PKD2L1, P2RX5, CYSLTR2, TM9SF2, OR4C45, FXYD4, MFSD2A, SLC39A6, PCDHA4, OR8H2, TAS2R16, EPHB1, PANX1, OR52R1, OR10A2, GLRA3, CLSTN1, TAAR5, APLNR, NIPA1, OR2T5, OR56A1, SLC4A5, THBD, OR10G3, TRPM6, MUC17, HTR3E, AQP8, OR2A1, SMPD3, HTR2C, STEAP3, ADAM2, CD1A, HLA-DOB, HLA-DRB4, EPHB4, OR6C70, ROR2, SLC6A17, OR13G1, LTB4R, TENM1, OPN1SW, KLRK1, SPG11, HCN1, SLC28A3, CD37, DUOX1, MPZ, ITGA3, ABCC2, PTGFR, MMD, ADRA2B, ITGAM, TNFRSF13B, GPR68, ERBB4, SLC16A5, BOC, CDH18, ACKR5, FAT4, CDH1, CDH9, CLECL1, OR10V1, HLA-A, OR10AG1, RXFP2, OR14C36, OR4K1, ITGB1, KCNK16, OR6M1, P2RY10, RXFP4, KTN1, TMPRSS11F, KCNS2, PLA2R1, GJA8, ROM1, OR5A2, TNFRSF1A, POPDC1, OR10G4, P2RY2, SGCB, CHRM4, OR5H14, ICAM4, PCDHB4, GYPA, HTR7, OR52N1, CD151, AGER, TSPAN9, TNFSF9, BEST1, TMPRSS11A, SCARA5, SLC4A1, NCAM1, GRM5, RELL1, IL17RC, ATP1A1, OR1A1, OR13C5, OR13C2, UPK2, CHRNA5, CELSR2, SLC3A1, ADGRE1, PTGER3, GGT6, DDR1, OR52I2, CD69, TMPRSS11E, HTR4, OR5V1, SLC22A4, OR5W2, SCARB2, OR2B11, FNDC5, KCNS3, OR51G1, TRPC5, MRGPRX4, TRPA1, OR5AL1, MUC15, SLC39A1, OR52B6, OR8B2, SIGMAR1, CCR9, P2RX7, OR4E2, OR6B2, OR1L1, TGFBR1, OR10K1, CKAP4, NRCAM, TM4SF20, SLCO4A1, EREG, GPRC5B, CCR3, PTPRB, LEPR, CDH23, EPHA8, TLR1, SLC10A6, HTR2A, SELL, SLC34A2, PDGFRA, OR13C9, MMP24, SLC6A19, ENTPD1, GJC1, GPR32, RRH, PROCR, CD28, GPR160, OR5M3, SEMA6A, MMP14, EVC2, CSF1, KCNJ13, AJAP1, IGF1R, OR5K4, OR2V1, VAMP7, CHRNB1, MICA, ITGA2, ERLIN2, GABBR1, EPOR, OR13C8, MC1R, OR4A16, SCAMP5, NPFFR2, CD53, PEAR1, TRPM2, SLC26A6, CLEC4M, P2RY12, OR5A1, OR10T2, ATP2B2, PAM, SLC1A7, GABRR1, GPRC5D, ABCC3, CHRNA2, SLC2A7, PCDHAC2, OR5M11, OR2W3, PCDH19, HCRTR2, OR52M1, ADGRF5, OR4F21, GPR142, NRXN1, CXCR3, NRG2, ITGB2, MUC16, EPCAM, SLC22A11, ITGA10, OR2D3, FRAS1, SLC39A5, OR2C3, OR4D6, OR9I1, SLC2A11, RHBG, GP1BB, GRM6, ECSCR, MRGPRX1, NPHS1, CD6, UNC5C, PRRG1, TCIRG1, GALR2, EPHA2, FCGRT, SIRPB1, FAT2, PCDHGA3, OR10Q1, GPR4, CA12, MLANA, CHRNA4, CLDN7, OR1J1, CLN3, KIR2DS4, OR1Q1, GJD4, UPK3B, STOML3, OR6C3, FLRT1, P2RY8, TUSC3, GPR65, OR9K2, GPR21, OR10J1, LRP8, LPAR5, SLC39A3, DAG1, SLC29A1, CXCR4, ITGAL, SYT6, DYSF, SLC7A2, PRLR, GPR135, SLC26A11, OR56B4, PCDHA10, OR2L8, IL17RE, NALCN, IGSF9B, SLC16A13, CD99L2, ATP11C, GPR161, TMPRSS11B, RHO, GSG1L, SLC26A4, LRRC4, HEPH, OR5P3, ITGA6, PLPP1, GPR19, PCDHGB3, NGFR, OR2T7, SLC4A8, AMN, OR4M2, PTPRC, CABP7, OR10H5, KCNA6, FASLG, OR11G2, TAP2, KCNK6, FXYD3, SLC2A10, CLEC2B, MILR1, MARVELD2, OR10D3, TYRO3, CAV2, CD200, ITGA8, OR4Q2, OR52E5, GRM7, OR1E1, ABCB11, OR5D18, PKD1, OR52I1, NEO1, SLC12A7, TNFRSF21, OR2J1, HLA-DPB1, OR4D10, ICAM1, GABRG2, OR4D2, OR2C1, PCDHGB7, SMAGP, IFITM10, CD63, SCN7A, OR10W1, KIR2DL4, CMKLR1, PTPRN, OR4K15, IFITM3, GPR150, IL13RA1, SLC9A3, CCR4, BTN2A1, IFITM5, IYD, MAG, GJD3, IL31RA, LRP4, CCRL2, CHRNG, STX6, PTPRK, DLL1, SLC6A18, VSIG2, TACR3, HTR3A, OR6C2, CD163, NINJ2, ADCY7, KEL, CD5, LRFN3, FXYD1, FCGR2C, OR4D9, PLSCR1, HCAR1, CD300LD, UPK1A, COL17A1, KCNQ4, CLDN3, NRP2, GGT7, CADM3, TRPC4, CLMP, LRP5, LCT, FAP, OR14L1, LHCGR, DSC2, ASIC1, CSF3R, FGFR1, TMPRSS5, FGFR4, SLC18A2, PKD2, STIM2, SLC46A1, TNFRSF9, OR6C68, BDKRB2, CD209, IZUMO3, MOG, TNF, ITGA9, FZD8, CAV3, FCRL5, CNIH3, ANO1, TRPC6, MUC12, OR1N2, FCER1G, MAS1L, OR8H3, CLCA2, TRAT1, OR4B1, FCAMR, CDH2, MMP15, SGCA, SLC16A6, RAMP3, OR7D2, NTRK3, OLR1, OR8S1, CDH22, SLAMF7, TRPM5, NAALADL1, EDAR, PTPRZ1, ITGB8, MEP1A, KCNQ1, LRP2, CLDN17, ACSL6, OR5D16, IL1R1, PLXDC1, ADGRG7, SLC44A1, OR5AR1, ANO7, OR52B4, KCNJ11, CLDN2, KIR3DS1, STAB2, ADRB1, FSHR, ITPR2, CALCR, SHISA9, OR51A7, ABCC9, TRPC3, PSENEN, ACKR1, OR9G1, TNFRSF4, RTN4, PCDHGA11, SEMA6B, KCNJ18, TRHDE, SEMA6C, ACVR1, SIRPA, LPAR1, OR52N2, CXCR1, ANKH, SGCG, SLC3A2, OR51F2, CDCP1, OR13F1, SLC36A1, SIGLEC1, OR1S2, EFNB1, TRABD2A, P2RX2, TACR1, CCR10, MRGPRX2, LRRC4B, SEMA4C, TGFBR3, ATP6AP2, CT83, PIGR, PLSCR4, OR4E1, CD96, PCDHGA6, SLC20A2, LILRA1, BAMBI, MMP16, TRPC1, ITGAE, B4GALT1, SLC6A1, HLA-DMA, STX3, TREM2, SLC6A12, FCRL6, RHOT2, HTR1A, CELSR3, MC3R, DNER, CD9, OR2H2, FFAR1, ADGRL4, GABRB2, ATP1B3, ADGRB2, CNIH2, CDH26, DCSTAMP, SLC6A15, OR11H12, VTCN1, TM4SF5, PTPRE, AGTR1, DAGLB, PAG1, SLC71A2, ADGRB3, SMIM23, PCDH12, SEMA4D, BFAR, HRH3, FFAR3, OR5K3, KCNH6, PLVAP, F2RL1, NMBR, OR5AS1, OR2H1, OR1F1, RET, OR5B3, MTNR1B, CD99, LAT, ADGRG2, PTGER4, ATP2B3, IL2RG, SLC24A5, PCDHB14, CASR, KCNJ16, CA9, IL1RAP, SLC5A7, CNTNAP3, OR2AG1, HLA-DQA2, OR10J5, FPR1, IL18R1, SLC19A3, CD8A, OR2J3, ADGRG3, SCN2B, ROR1, KCNH5, OR10G2, SLCO1A2, SLMAP, ECE1, TLR5, OR8U8, PDCD1LG2, PECAM1, TNFRSF10B, IL23R, OR1K1, CACNA1C, GJA5, OR6K6, SLC16A12, CCR8, CSPG5, AMIGO1, GABRE, SLC12A4, OR5B2, CATSPERD, TMPRSS2, DSCAML1, AQP10, TNFSF10, TMEM204, CXADR, OR4P4, GPR52, FZD4, DMPK, PTPRJ, CD72, C5AR2, OR10H1, ADGRF3, CLEC2D, DSC3, KCNK10, ADGRG5, TPO, OR9Q2, OR1D4, CD244, SLC23A2, RHBDF2, NPY5R, OR7G3, KCNC3, SCNN1G, TENM2, OR51Q1, GABRA6, OR5D13, SLCO2B1, NMUR1, PARM1, SLC8B1, OR8B4, OR4K2, TSPAN13, OR4A47, SYPL1, PCDHGB5, SLC26A7, OCLN, ENPP3, GRIK3, PMEPA1, CD8B2, LPAR4, TM4SF1, F2RL3, OR2M4, OR6T1, PCDHGA10, GPR3, CLPTM1, CD1D, GPR27, CHL1, OR11H2, OR8B3, PCDH18, OR4C46, CD4, CR1, SLC6A8, CD8B, PAQR7, TRPM1, OR8D4, GYPB, PCDH7, OR52N5, GRIN1, PTPRR, DIO3, VAMP1, CCR1, BMPR2, GPR156, MPL, FCRL2, LAMP5, GLDN, PCDHA11, GRIA1, CACNA1D, KCNQ2, OR2Z1, PGAP6, UPK1B, AMIGO2, OR52P1, CD46, SGMS1, EPHB6, CD300LF, CLCN2, OR51S1, KCNJ8, OR5H2, OR1L3, DRD3, ASAH2, OR14J1, TLR9, SLC34A3, OR13C4, JAM2, CD40LG, ATP6V0A4, FLT4, CXCR6, CLDN22, BTLA, SLC51A, TRPV6, GRID1, TAS1R1, OR5H1, OR51B5, COMT, OR6Q1, KCNK13, OR5H6, CLDN4, GLRA1, SORT1, GRM1, LY75, CATSPER2, CLDN23, LRRC52, TTYH1, GABRB3, OR51T1, KLRB1, TMEFF1, TNFSF8, EMCN, ATP1A3, SLC27A5, PTPRO, IGF2R, TAAR6, GABRR3, CA14, PSEN1, SLC16A8, KCNK17, GPR33, PCDH10, GGT1, ATP6V0A1, CLDN15, GPR137B, GPR17, VN1R4, OR10AC1, TAS1R2, IL6R, MRGPRE, SLC12A6, SIGLEC10, RABAC1, ATP12A, ABCC6, OR10AD1, KIR2DL3, ICAM3, MR1, INSR, HCAR3, CDH19, GPR75, CNNM2, CLEC12B, PLXNB3, GRIA3, PCDH9, TNFRSF1B, SLC17A5, OR10H2, MS4A1, ITGAD, ASIC4, OR6C76, HTR3D, HAS2, ADGRA2, BTC, KCNV2, PCDHGC3, VANGL2, KCNK4, OR6X1, KCNK1, OR5P2, SLC38A4, VAMP8, FAT3, SLC4A3, OR2T6, CNTNAP1, SLC22A2, KIRREL1, PIGY, AQP2, NRXN3, ABCC1, TMPRSS6, CTNS, KCNH1, GPR6, TRPC7, OR4F3, HCN3, ASPH, SLC5A11, HRH4, HSD17B7, OR11H1, OR2T4, OR8B12, OR4K5, ACVR2A, OR1M1, B4GALNT1, GPR152, KCNF1, ROS1, MRC1, EPHA1, HLA-C, GPR35, IL33R, IL7R, CD27, LRP6, KCNJ4, KLRF2, FLT3, IL12RB1, KCNG1, ST3GAL5, JTB, SLC34A1, ACE, OR9A4, GGTA1, FZD5, OR4K17, ACVRL1, BTN1A1, RAMP1, NCR3LG1, RNF43, SLC6A6, VMP1, PTPRS, OR51B2, OR6B3, OR10A5, ATP7B, ACSL1, LRIG2, OR4C5, SCN3B, FGFR3, SIGLEC7, CHRM3, S1PR4, GHSR, PLXNA2, CALN1, OR2A5, GABRA1, HTR5A, CR2, OR6N1, AQP5, OR3A1, COL13A1, FLT1, SLC6A3, OR2AT4, SLC1A1, OR12D2, MAS1, C3AR1, CLEC12A, CD33, BTN3A2, PCDHGA5, NPBWR2, SLC1A2, BEST4, TACSTD2, OR2T33, GPNMB, KLRF1, CYBB, GABRB1, PTPRD, SEZ6, MIP, NCAM2, GJA1, TAS2R4, PANX3, PCDHB2, STRA6, UNC5A, CLDN12, HLA-F, CD80, ATP11B, NLGN2, MCAM, CDHR1, TNFSF4, SLC26A8, IL2RB, MUC21, OR5K2, SGCE, VN1R3, GPR42, IFNAR1, CD3D, SLC1A3, TSPAN15, OR10X1, TNFSF18, KIR2DS1, ACVR2B, OR5AN1, PTAFR, OR56A3, P2RY14, RXFP3, GRIN3B, SLC30A1, OR51B4, SLC16A10, HLA-DMB, CACNA1B, TNFRSF12A, HTR1D, ATP7A, GPR62, CCR6, PTPRA, TMED10, TAS2R43, CD300A, OR10G7, PCDHB7, KCNC4, FCRL4, OR2T11, GFRAL, KCNMB1, NTRK2, GRM3, GPR149, SLCO1C1, EDNRB, SLC7A11, SLC30A3
